Paper: PMC6515108
Source: Rummagene, which extracts columns of genes from supplementary tables. Genes are given as human symbols even where the study used another organism, and not in the table's order.

Column: BMRI2019-2478453.nxml--Gene_symbol
Caption: samples (Figure 1). The top 8 upregulated and 10 downregulated genes were shown in **Table 1**  Top 8 up- and 10 downregulated differentially expressed genes of ischemic stroke in women versus menXISTCLCTSIXMEIS1C2orf88NFE2CISHRPS4Y1DDX3YCXCL1CXCL4IL1βIL1αCCL20CXCL2IL6USP9Y
Genes (14): DDX3Y, NFE2, CISH, MEIS1, CLC, CCL20, IL6, IL1A, PF4, CXCL2, RPS4Y1, AKAP19, CXCL1, USP9Y
